Gene lists read by software from the paper's tables and supplementary files (Rummagene). Names were converted to human gene symbols, whatever the organism studied; row order is not kept.

Genes (3): PCSK7 PCSK5 PCSK9
Column: IJC-146-720-s003.doc-10-
Caption: case–control sets had data for 119 metabolites (details in Supporting Information Methods and Table **S1**)  Table S1 Coefficients of variation for metabolites Table S2. Loadings for the original metabolites on three treelet components derived using treelet transform at cut‐level 97 in 3,057 control participants from EPIC Table S3. Correlations between treelet component scores in 3,057 control participants in EPIC Table S4. Risk of prostate cancer in relation to treelet component scores in 3,057 matched case–control sets from EPIC Table S5. Risk of prostate cancer in relation to treelet component scores for TC1 and TC3 mutually adjusted, in 3,057 matched case–control sets from EPIC Table S6. Risk of overall prostate cancer in relation to treelet component scores, in 2018 matched case–control sets from EPIC Table S7. Loadings for the original metabolites on nine principal components derived using principal component analysis in 3,057 control participants from EPIC Table S8. Correlations between scores for metabolite patterns derived using treelet transform and principal component analysis in 3,057 control participants from EPIC Table S9. Risk of prostate cancer in relation to principal component scores in 3,057 matched case–control sets from EPIC  Click here for additional data file

Paper: PMC6916595
